Paper: PMC5399393 (part 3 of 11)
Gene lists read by software from the paper's tables and supplementary files (Rummagene). Names were converted to human gene symbols, whatever the organism studied; row order is not kept.

Column: 12864_2017_3667_MOESM7_ESM.xlsx-Anxiety_Disorder-node2
Caption: for each member of the ASD sibling group (edge summary included in Additional file **7**)  STRING edge summary for each member of the ASD sibling group. (XLSX 8411 kb)
Genes (483): AANAT ABCB1 ACE ACHE ACTN2 ADA ADCY8 ADCYAP1 ADCYAP1R1 ADH1B ADM ADORA2A ADORA2B ADORA3 ADRA1A ADRA1B ADRA1D ADRA2A ADRA2B ADRA2C ADRB1 ADRB2 AFG3L2 AGT AGTR1 AKAP9 ALDH2 ALDH5A1 ANK3 ANO2 APEX1 APOE APP AR ARHGAP35 ASIC1 ASTN1 ASTN2 ATP10A AUTS2 AVP AVPR1A AVPR1B AVPR2 BCL2 BDKRB1 BDKRB2 BDNF BMAL2 BRCA1 BRCA2 BTBD9 CACNA1C CALCA CALCB CAMK1 CAMK4 CAMKK2 CARTPT CAT CCK CCKAR CCKBR CCL2 CCR2 CD160 CDC42 CDH2 CDH9 CHAT CHRM1 CHRM2 CHRM3 CHRM5 CHRNA1 CHRNA2 CHRNA3 CHRNA4 CHRNA5 CHRNA6 CHRNB1 CHRNB2 CHRNB3 CHRNB4 CHRND CHRNE CHRNG CLU CNR1 CNTF CNTFR CNTN1 CNTN2 CNTN3 CNTN5 CNTN6 CNTNAP1 CNTNAP2 COMT CORT CREB1 CREM CRH CRHBP CRHR1 CRHR2 CRIPT CRP CRY1 CRY2 CTNND2 CYP2C19 CYP2D6 DAOA DBH DDC DGCR6 DGKH DISC1 DLG1 DLG2 DLG3 DLG4 DLGAP1 DLGAP3 DNAAF4 DNMT1 DRD1 DRD2 DRD3 DRD4 DRD5 DTNBP1 EGF EGFR EPHB2 EREG ESR1 ESR2 FAAH FGF2 FKBP5 FMR1 FZD9 GABBR1 GABBR2 GABRA1 GABRA2 GABRA3 GABRA5 GABRA6 GABRB1 GABRB2 GABRB3 GABRD GABRE GABRG1 GABRG2 GABRG3 GABRP GABRQ GABRR1 GABRR2 GAD1 GAD2 GAL GALR1 GALR2 GALR3 GCG GCH1 GCNT2 GDF2 GDNF GHRH GHRHR GHRL GHSR GLO1 GLRA1 GLRA2 GLRA3 GLRB GLS2 GMFB GNB3 GNL3 GNRH1 GNRH2 GNRHR GPHA2 GRIA1 GRIA2 GRIA3 GRIA4 GRIK1 GRIK2 GRIK3 GRIK5 GRIN2A GRIN2B GRIN3A GRIN3B GRIP1 GRK3 GRM1 GRM2 GRM3 GRM4 GRM5 GRM6 GRM7 GRM8 GRP GRPR GSTM1 GSTT1 GTF2I HCN4 HCRTR1 HCRTR2 HDAC5 HDAC9 HGF HOMER1 HOMER2 HOXA1 HPSE HR HTR1A HTR1B HTR1D HTR1E HTR1F HTR2A HTR2B HTR2C HTR3A HTR3B HTR3C HTR3E HTR4 HTR5A HTR6 HTR7 HTT IFNLR1 IGF2 IKBKE IL19 IL1A IL1B IL1RN IL2 IL4 IL6 IMMP2L IMPA2 INHBA INPP1 KNG1 KPNA3 KRT8 L1CAM LDHB LEP LEPR LHCGR LIF LMX1A MAGI2 MANEA MAOA MAOB MAP2K5 MAPK3 MAT1A MAT2A MEIS1 MLH1 MSH2 MT2A MTHFR MTOR MTR MYO3A NANOG NCAM1 NCS1 NDOR1 NDUFAB1 NEUROD1 NEUROG1 NGF NGFR NIPA1 NKX2-1 NLGN1 NLGN2 NOS1 NOS1AP NOS2 NOS3 NPPA NPPB NPPC NPR1 NPR2 NPR3 NPS NPSR1 NPY NPY1R NPY2R NPY5R NR3C1 NR3C2 NRCAM NRG1 NRG2 NRG3 NRP1 NRXN1 NRXN2 NRXN3 NSF NSUN4 NTF3 NTF4 NTRK2 NTRK3 NTS NTSR1 NTSR2 OCA2 OLIG2 OPRD1 OPRK1 OSM OXER1 OXT OXTR P2RX4 PAG1 PALB2 PAWR PBX1 PDE11A PDE1A PDE4B PDE4D PDE9A PDXK PDYN PENK PER2 PER3 PGR PICK1 PIK3CG PKP1 PLCB4 PLCD4 PLCG1 PLCG2 PLD1 PLD2 PLP1 PMCH PNMT POMC PPP1R1B PPP3CC PREB PRKCA PRL PRLR PRODH PSMB6 PTN PTPRD PYY RAPGEF3 RAPGEF4 RELN RFC1 RFC4 RGS1 RGS2 RGS7 RORA RTN4R S100A10 S100B SAT1 SCN8A SCT SDC2 SERPINA1 SERPINA6 SHBG SHMT1 SHMT2 SKOR1 SLC16A2 SLC17A6 SLC17A7 SLC18A1 SLC18A2 SLC1A1 SLC1A2 SLC1A3 SLC1A4 SLC1A6 SLC1A7 SLC2A9 SLC5A4 SLC6A1 SLC6A11 SLC6A13 SLC6A2 SLC6A3 SLC6A4 SLC6A9 SLITRK1 SLITRK5 SMOX SMS SNAP23 SNAP25 SNAP29 SNAP91 SNCA SOD2 SRD5A1 SST SSTR1 SSTR2 SSTR3 SSTR4 SSTR5 STX1A STX2 SYN1 SYNJ1 SYNJ2 TAC1 TAC3 TACR1 TACR2 TBXT TEAD1 TH THAP1 TLR4 TLR9 TMEM132E TNF TNFRSF1B TOMM40 TOR1A TPH1 TPH2 TPSG1 TRH TRHR TRIM32 TRIT1 TRPM7 TRPV1 TSC2 TSPO TTC1 TTR UBE3A UCN UCP2 VEGFA VIP VIPR1 VIPR2 YY1 ZNF804A

Column: 12864_2017_3667_MOESM7_ESM.xlsx-ADHD-node1
Caption: for each member of the ASD sibling group (edge summary included in Additional file **7**)  STRING edge summary for each member of the ASD sibling group. (XLSX 8411 kb)
Genes (261): AANAT ABCA13 ABCB1 ACP1 ADA ADCY1 ADGRL3 ADH1B ADRA1A ADRA1B ADRA2A ADRA2B ADRA2C ADRB1 ADRB2 AGRP AGT ALDH2 ALDH5A1 ALK ANK3 ANXA7 APAF1 APOE AR ARRB2 ASMT ASTN2 AUTS2 AVPR1B BABAM2 BAIAP2 BCHE BCL2 BDNF BTBD9 CACNA1C CADPS2 CAMK2B CARTPT CASP3 CASP9 CBS CCK CDH13 CDK14 CES1 CHRFAM7A CHRM2 CHRM5 CHRNA10 CHRNA2 CHRNA3 CHRNA4 CHRNA5 CHRNA6 CHRNA7 CHRNB2 CHRNB3 CLOCK CMTM8 CNR1 CNR2 CNTN5 CNTNAP2 COMT CPLX2 CSNK1E CTNNA2 CYP2A6 CYP2D6 DACT1 DBH DCDC2 DDC DGKH DIRAS2 DISC1 DLX1 DNAAF4 DNAJC9 DRD1 DRD2 DRD3 DRD5 DRG1 DTNBP1 EGFR FADS1 FADS2 FGF10 FGF9 FLNC FMR1 FOXO1 FOXP2 FTO GABRA2 GABRA3 GABRA5 GABRB3 GABRG1 GABRG3 GAD2 GDNF GHRL GHSR GIT1 GNPDA2 GRIK3 GRIN2A GRIN2B GRM1 GRM5 GRM7 GRM8 GSK3B GSTP1 HCN1 HCRT HCRTR1 HCRTR2 HES6 HK1 HLA-DRB1 HTR1A HTR1B HTR1D HTR1E HTR2A HTR2C HTR4 HTR5A HTR6 ID2 IGF2R IL1RN IL6 IMMP2L INPP1 ITGA1 KALRN KCNIP4 KCNJ5 KCNN3 KIAA0319 KL LEP LEPR LIN7C LMO4 MAOA MAOB MC3R MC4R MCHR1 MECP2 MTHFR MTNR1A MTNR1B MTR MUC1 MYO5B NDN NET1 NFIL3 NGF NLGN3 NLGN4X NLRP3 NOS1 NPAS3 NPSR1 NPY NPY1R NPY2R NPY5R NR2E1 NR3C1 NR3C2 NR4A2 NRCAM NRG3 NSD1 NTF3 NTF4 NTM NTRK2 NTRK3 OPRD1 OPRK1 OPRL1 OPRM1 OXTR PAX5 PCSK5 PER1 PER2 PIK3CG PITX3 PNMT PNOC POMC PPP2R2C PPP3CB PRKCG PRKG1 PRKN PRNP PRODH PRTG PTGIR PTPRN2 PYY RARA RARB RARG RASGRP1 RBFOX1 RELN RXRA RXRB RXRG SCG5 SCN8A SEMA3A SERPINA1 SHMT1 SKOR1 SLC1A1 SLC1A3 SLC6A1 SLC6A14 SLC6A2 SLC6A3 SLC6A4 SLC9A9 SLITRK1 SNAP25 SORCS1 SORCS3 SORT1 STIP1 STX1A SYN3 SYT1 SYT2 TACR1 TBC1D7 TH TMEM132D TNF TPH1 TPH2 TRIM32 TSC1 UBE2H UBE3A WNT2 ZDHHC8 ZNF804A

Column: 12864_2017_3667_MOESM7_ESM.xlsx-ADHD-node2
Caption: for each member of the ASD sibling group (edge summary included in Additional file **7**)  STRING edge summary for each member of the ASD sibling group. (XLSX 8411 kb)
Genes (254): AANAT ABCB1 ACP1 ADCY1 ADH1B ADRA1A ADRA1B ADRA2A ADRA2B ADRA2C ADRB2 AGRP AGT ALDH2 ALDH3A1 ALDH5A1 ALK ANK3 ANXA7 APOE AR ARRB2 ASTN1 ASTN2 ATP2B3 AUTS2 BAIAP2 BCHE BCL2 BDNF CACNA1C CADPS2 CALY CARTPT CASP3 CASP9 CBS CCK CDK14 CHRFAM7A CHRM2 CHRNA2 CHRNA3 CHRNA4 CHRNA5 CHRNA6 CHRNB2 CHRNB3 CHRNB4 CLOCK CNR1 CNR2 CNTN5 CNTNAP2 COMT CPLX2 CSNK1E CTSD CYP2A6 CYP2D6 DBH DCDC2 DCLK1 DCLK2 DDC DISC1 DLX1 DNAAF4 DNAJC13 DOCK3 DRD1 DRD2 DRD3 DRD4 DRD5 DTNBP1 EGFR FADS2 FGF10 FIGNL1 FLNC FMR1 FOXO1 FOXP2 GABRA2 GABRA5 GABRB3 GABRG1 GABRG3 GAD2 GDNF GHRL GHSR GNPDA2 GPR50 GRIK3 GRIN2A GRIN2B GRM1 GRM5 GRM7 GRM8 GSK3B GSTP1 HCN1 HCRT HCRTR1 HCRTR2 HES1 HKDC1 HNMT HTR1A HTR1B HTR1D HTR1E HTR2A HTR2C HTR3B HTR4 HTR5A HTR6 ID2 IGF2R IL1RN IL6 IMMP2L INPP1 ISL1 ITGA1 KALRN KCNJ5 KCNN3 KIAA0319 KL LAMB1 LEP LEPR LIN7C LMO4 LRRC7 MAOA MAOB MAP2K5 MC3R MC4R MCHR1 MECP2 MEIS1 MSS51 MTHFR MTNR1A MTNR1B MTR MTRR MUC1 MYO5B NCAN NDN NET1 NFIL3 NGF NGFR NLGN3 NLGN4X NLRP3 NOS1 NPAS3 NPSR1 NPTX2 NPY NPY1R NPY2R NPY5R NR2E1 NR3C1 NR3C2 NR4A2 NRCAM NRG3 NSD1 NTF3 NTF4 NTRK2 NTRK3 NUDT3 OPRD1 OPRK1 OPRL1 OXT OXTR PAX5 PER1 PER2 PIK3CG PITX3 PNMT PNOC POMC PON1 PPIG PPP1R1B PPP2R2C PPP3CB PRKCG PRKG1 PRKN PRNP PRODH PTGIR PYY RARA RARB RARG RBFOX1 RELN RETN RXRG SCG5 SCN8A SEMA3A SERPINA1 SHMT1 SKOR1 SLC1A1 SLC1A3 SLC2A3 SLC6A1 SLC6A2 SLC6A3 SLC6A4 SLC9A9 SNAP25 SORT1 ST7 STIP1 STK38 STX1A SYN3 SYT1 TACR1 TH TNF TPH1 TPH2 TRIM32 TRMT2A TSC1 TSC2 TSPAN8 TUB UBE2H UBE3A WNT2 ZNF804A

Column: 12864_2017_3667_MOESM7_ESM.xlsx-Autistic_Disorder-node1
Caption: for each member of the ASD sibling group (edge summary included in Additional file **7**)  STRING edge summary for each member of the ASD sibling group. (XLSX 8411 kb)
Genes (827): AANAT ABAT ABCA13 ABCA7 ABCB1 ACY1 ADA ADARB1 ADCY1 ADCY5 ADH1B ADH4 ADH5 ADH6 ADH7 ADK ADNP ADORA2A ADORA3 ADRA1B ADRA2A ADRB2 AFF4 AGMO AGRN AGRP AGTR2 AHI1 ALDH1A3 ALDH3A1 ALDH5A1 ALDOA ALOX5AP AMPD1 ANK2 ANK3 ANKRD11 ANXA1 AP1S2 APAF1 APBA2 APC APH1A APOE APP AR ARC ARHGAP11B ARHGAP15 ARHGAP24 ARHGEF7 ARNT2 ARX ASH1L ASMT ASPA ASS1 ASTN2 ASXL3 ATG7 ATP10A ATP2B2 ATP6V0C ATRNL1 ATRX ATXN7 AUTS2 AVP AVPR1A AVPR1B BAIAP2 BBS4 BCL11A BCL2 BDNF BHMT BIN1 BRAF BRCA2 BRD2 C4B CA6 CACNA1B CACNA1C CACNA1D CACNA1F CACNA1G CACNA1H CACNA1I CACNA2D3 CACNB2 CADM1 CADPS2 CALCRL CALM1 CAMK2B CAMK4 CARTPT CASK CASP3 CASP9 CBS CC2D1A CCK CCL2 CCL5 CD38 CD40LG CD44 CDC42BPB CDH10 CDH11 CDH22 CDH8 CDK14 CDK5 CDKL5 CDKN1B CECR2 CELF4 CEP290 CGA CHD2 CHD7 CHD8 CHRM3 CHRM5 CHRNA4 CHRNA7 CHRNB3 CLOCK CLTCL1 CMIP CNR1 CNR2 CNTN3 CNTN4 CNTN5 CNTN6 CNTNAP2 CNTNAP3 CNTNAP4 CNTNAP5 COL11A1 COMT COP1 COQ5 CPLX2 CREBBP CRK CRKL CSMD1 CSNK1D CSNK1E CTCF CTNNA3 CTNNB1 CUL3 CUX2 CX3CR1 CXCL8 CXCR3 CYFIP1 CYP11A1 CYP11B1 CYP17A1 CYP19A1 CYP1A1 CYP1B1 CYP21A2 CYP2D6 CYP3A4 CYP7A1 DAB1 DAOA DAPK1 DAPP1 DBH DCLK2 DCTN5 DCUN1D1 DCX DDC DDX11 DDX53 DEAF1 DGCR6 DHCR7 DIAPH3 DIP2A DIPK2A DISC1 DLG2 DLG3 DLG4 DLGAP2 DLX1 DLX6 DMD DMPK DNAAF4 DNAJC19 DNM1 DNM1L DOC2A DOCK4 DOLK DPP10 DPP6 DPYD DRD1 DRD2 DRD3 DRD4 DRD5 DRG1 DSCAM DTNBP1 DUSP22 DYDC1 DYRK1A EGF EGR2 EHMT1 EIF1AY EIF4E EIF4EBP2 EMD EML1 EN2 ENO2 EP300 EP400 EPHA6 EPHB2 EPHB6 EPS8 ERBB4 ERG ESR2 ESRRB ETFB EXOC6B EXT1 F11R F13A1 FABP3 FABP7 FAM120C FAN1 FAT1 FBXO15 FBXO40 FCER2 FEZF1 FEZF2 FGA FGD1 FHIT FIGNL1 FLT1 FMN1 FMR1 FOSB FOXG1 FOXO1 FOXP1 FOXP2 FRK FRMPD4 FYN GABBR2 GABRA2 GABRA3 GABRA4 GABRA5 GABRA6 GABRB1 GABRB3 GABRD GABRG1 GABRG3 GABRQ GAD1 GAD2 GALNT13 GAP43 GAS2 GATA2 GATM GCH1 GCHFR GFAP GHRL GHSR GLO1 GLRA2 GLRX3 GMPR GNA14 GNAS GNB1L GPC6 GPD2 GPHN GPR37 GPX1 GRID1 GRID2 GRIK2 GRIK3 GRIN1 GRIN2A GRIN2B GRIP1 GRM1 GRM4 GRM5 GRM7 GRM8 GRPR GSK3B GSN GSTM1 GSTP1 GTF2I GUCY1A2 HCFC1 HCN1 HCRT HCRTR1 HCRTR2 HDAC4 HDAC6 HEPACAM HES1 HES6 HFE HGF HLA-A HLA-B HLA-DRB1 HMGN1 HNRNPH2 HOMER1 HOXA1 HOXB1 HOXD12 HOXD13 HR HRAS HS3ST5 HSD11B1 HSD17B2 HSD17B3 HSD17B4 HTR1A HTR1B HTR1D HTR1E HTR2A HTR2B HTR2C HTR3A HTR3B HTR3C HTR4 HTR5A HTR6 HTR7 HUWE1 HYDIN ICA1 IFI16 IGF1 IGF2 IL10 IL1R2 IL1RAPL1 IL1RAPL2 IL1RN IL2 IL4 IL5 IL6 IMMP2L ING3 INPP1 INS INSIG1 IPO8 IQSEC2 ITGA4 ITGB3 ITGB7 ITPR1 JAKMIP1 JARID2 JMJD1C KANK1 KCND2 KCNJ10 KCNJ3 KCNK9 KCNMA1 KCNN3 KCNQ2 KCNQ3 KCNQ5 KCTD13 KDM5B KDM5C KDM6B KHDRBS2 KIAA1586 KIF5C KIR2DL2 KIT KLC2 KMO KMT2C KMT2E KMT5B KRT8 L1CAM LAMA1 LAMB1 LAMC3 LASP1 LEP LEPR LHCGR LMX1B LRFN5 LRP2 LRP8 LRPPRC LRRC1 LRRN1 LRRN3 LZTS2 MACROH2A1 MAGED1 MAGEL2 MAOA MAOB MAP2 MAP2K1 MAP2K2 MAPK1 MAPK3 MAPK8IP2 MAPT MARK1 MBD1 MBD4 MBD5 MBD6 MBP MC3R MC4R MCC MCHR1 MCM7 MDGA2 MECP2 MED12 MED13L MEF2C MET MIB1 MKRN3 MRTFB MSH2 MSN MSR1 MTF1 MTHFR MTNR1A MTNR1B MTR MTRR MUC1 MYLIP MYO16 MYO1D MYO9B MYT1L NAA15 NBEA NCKAP1 NCKAP5 NCKAP5L NCOA5 NDEL1 NDN NDUFA5 NDUFB6 NEDD4 NEUROG1 NF1 NFIA NFIL3 NGF NHLRC1 NIPA1 NIPA2 NIPBL NKX2-5 NLGN1 NLGN2 NLGN3 NLGN4X NLGN4Y NLRP3 NOS1 NOS1AP NOS2 NOSTRIN NPAS2 NPY NPY1R NPY2R NPY5R NR2E1 NR3C2 NR4A2 NRAS NRCAM NRG1 NRP2 NRXN1 NRXN3 NSD1 NSF NSMCE3 NTF3 NTF4 NTNG1 NTRK1 NTRK2 NTRK3 NXPH1 OCA2 OGT OMG OPHN1 OPRD1 OPRK1 OPRL1 OPRM1 OR1C1 OSBPL6 OTX1 OXT OXTR P2RX4 PAFAH1B1 PAH PANX2 PATJ PAX5 PAX6 PCBD1 PCDH15 PCDH19 PCDH8 PCDH9 PCDHA2 PCDHA4 PCDHA6 PCDHA9 PCDHGA11 PDE1C PDE4A PDE4B PECR PER1 PER2 PHF2 PHF8 PIK3CA PIK3CG PIK3R1 PIK3R2 PINX1 PITX1 PITX3 PLAUR PLCB1 PLCD1 PLD5 PLN PLXNA4 PNOC POGZ POMC POMGNT1 POR POT1 POU6F2 PPIG PPP1R1B PRICKLE1 PRICKLE2 PRKCB PRKD1 PRKN PRL PRLR PRODH PRUNE2 PSMB5 PTCHD1 PTEN PTGER3 PTGIR PTGS2 PTK2 PTPN11 PTPN5 PTPRB PTPRC PTPRN2 PTPRT PTPRZ1 PTS PYY QDPR RAB39B RAC1 RAF1 RAPGEF4 RARA RARB RARG RASD1 RASGRP1 RASSF5 RBFOX1 RBM8A RBMS3 RELN RERE RFC1 RGS7 RIMS1 RIMS3 RNPS1 ROBO1 ROBO2 ROBO3 ROBO4 RORA RPL10 RPS6KA2 RPS6KA3 RS1 RXRA RXRB RXRG RYR3 SAE1 SCG5 SCN1A SCN2A SCN7A SCN8A SCP2 SDC2 SEMA5A SERPINE1 SETBP1 SETD2 SETDB1 SETDB2 SH3KBP1 SHANK1 SHANK2 SHANK3 SHBG SHH SHMT1 SLC12A6 SLC19A1 SLC1A1 SLC1A3 SLC24A2 SLC25A12 SLC25A13 SLC25A24 SLC25A27 SLC29A4 SLC30A5 SLC35A3 SLC38A10 SLC39A11 SLC6A1 SLC6A14 SLC6A2 SLC6A3 SLC6A4 SLC9A6 SLC9A9 SLIT3 SLITRK5 SMO SNAP25 SND1 SNRPN SNTG2 SOD1 SORCS3 SOX5 SRC SRD5A1 SRY ST8SIA2 STK39 STX1A STXBP1 STXBP5 SUCLG2 SULT2A1 SUMO1 SYAP1 SYN1 SYN3 SYNE1 SYNGAP1 SYT17 SYT3 TAC1 TAF1C TAF1L TAS2R1 TBC1D5 TBC1D7 TBL1XR1 TBL1Y TBR1 TBX1 TBXT TCF20 TCF4 TCF7L2 TDO2 TEAD1 TERB2 TET1 TFPI TGFB1 TGM3 TH THBS1 THRA TMEM231 TNF TNIP2 TNRC6B TOMM20 TOP1 TOP3B TPH1 TPH2 TPO TRAF1 TRAPPC9 TRIM32 TRIM33 TRIO TRPC6 TRPM1 TRPV1 TSC1 TSC2 TSN TSPAN7 TSPO TSPOAP1 TTN TUB TUBGCP5 TYR UBA6 UBE2A UBE2H UBE3A UBE3B UBE3C UBL7 UBR5 UPB1 UPF2 UPF3B UPP2 USP9X USP9Y VEGFA VGF VIP VIPR1 VLDLR VMP1 VPS13B WAC WDFY3 WNT1 WNT2 XPC XPO1 YEATS2 YTHDC2 YWHAB YWHAE YWHAZ ZBTB16 ZBTB20 ZMYND11 ZNF18 ZNF385B ZNF407 ZNF517 ZNF713 ZNF804A ZNF827 ZSWIM5

Column: 12864_2017_3667_MOESM7_ESM.xlsx-Autistic_Disorder-node2
Caption: for each member of the ASD sibling group (edge summary included in Additional file **7**)  STRING edge summary for each member of the ASD sibling group. (XLSX 8411 kb)
Genes (822): AADAT AANAT ABAT ABCA7 ABCB1 ADA ADAMTS18 ADARB1 ADCY1 ADCY5 ADH1A ADH1B ADH4 ADH5 ADH6 ADK ADNP ADORA2A ADORA3 ADRA1B ADRA2A ADRB2 ADSL AGBL4 AGMO AGRN AGRP AGTR2 AHI1 ALDH1A3 ALDH3A1 ALDH5A1 ALDOA AMT ANK2 ANK3 ANKRD11 ANXA1 AP1S2 APC APOE APP AR ARC ARHGAP15 ARHGEF7 ARID1B ARNT2 ARX ASH1L ASIC2 ASPA ASS1 ASTN1 ASTN2 ASXL3 ATG7 ATP10A ATP2B2 ATP6V0C ATRX ATXN1 ATXN7 AUTS2 AVP AVPR1A AVPR1B BAIAP2 BBS4 BCKDK BCL11A BCL2 BDNF BHMT BIN1 BRAF BRCA2 BRD2 BTAF1 CACNA1B CACNA1C CACNA1D CACNA1F CACNA1G CACNA1H CACNA2D3 CACNB2 CADPS2 CALM1 CAMK2B CAMK4 CAMTA1 CAPRIN1 CAPRIN2 CARTPT CASK CASP3 CASP9 CBS CC2D1A CCDC148 CCK CCL2 CCL5 CD38 CD40LG CD44 CDC42BPB CDH10 CDH11 CDH22 CDH9 CDK14 CDK5 CDKL5 CDKN1B CECR2 CELF4 CELF6 CGA CHD2 CHD7 CHD8 CHMP2B CHRM3 CHRNA4 CHRNB3 CIB2 CIMAP1D CLOCK CLSTN3 CLTCL1 CNR1 CNR2 CNTN3 CNTN4 CNTN5 CNTN6 CNTNAP2 CNTNAP3 CNTNAP4 CNTNAP5 COL11A1 COMT COP1 COQ5 CPA2 CPLX2 CREBBP CRK CRKL CRP CSDE1 CSMD1 CSNK1D CSNK1E CTCF CTNNA3 CTNNB1 CTSG CTTNBP2 CUL3 CUX2 CXCL8 CXCR3 CYFIP1 CYP11A1 CYP11B1 CYP17A1 CYP19A1 CYP1A1 CYP1B1 CYP21A2 CYP2D6 CYP3A4 CYP7A1 DAB1 DAGLA DAO DAOA DAPK1 DBH DCLK2 DCTN5 DCUN1D1 DCX DDC DDX53 DGCR2 DGCR6 DHCR7 DIPK2A DISC1 DLG2 DLG3 DLG4 DLGAP2 DLGAP3 DLX1 DLX2 DLX6 DMD DMPK DNAAF4 DNM1 DOC2A DOCK10 DOCK3 DOCK4 DPP6 DPYD DRD1 DRD2 DRD3 DRD4 DRD5 DRG1 DST DTNBP1 DUSP22 DYRK1A EEF1A2 EGF EGR2 EHMT1 EIF1AY EIF4E EIF4EBP2 EN2 ENO2 EP300 EP400 EPC2 EPHA6 EPHB2 EPS8 ERBB4 ESR1 ESR2 ESRRB EXOC6B EXT1 F11R F13A1 FABP5 FABP7 FAM43A FAN1 FBXO33 FBXO40 FCER2 FER FEZF1 FEZF2 FGA FGD1 FHIT FIGNL1 FLT1 FMN1 FMR1 FOLH1 FOLR2 FOSB FOXG1 FOXO1 FOXP1 FOXP2 FRK FSHB FYN GABBR2 GABRA1 GABRA2 GABRA3 GABRA4 GABRA5 GABRA6 GABRB1 GABRB3 GABRD GABRG1 GABRG3 GABRQ GAD1 GAD2 GALNT13 GALNT14 GAN GAP43 GAS2 GATA2 GATM GCH1 GCHFR GCNT2 GFAP GHRL GHSR GIGYF1 GLO1 GLRA2 GLRX3 GMPR GNA14 GNAS GNB1L GPC6 GPD2 GPR37 GRIA3 GRID1 GRID2 GRIK2 GRIK3 GRIN1 GRIN2A GRIN2B GRIP1 GRM1 GRM4 GRM5 GRM7 GRM8 GRPR GSK3B GSN GSTM1 GSTP1 GTF2I HCFC1 HCN1 HCRT HCRTR1 HCRTR2 HDAC4 HDAC6 HEPACAM HERC2 HES1 HES6 HGF HIRIP3 HLA-A HLA-B HLA-DRB1 HOMER1 HOXA1 HOXB1 HOXD11 HRAS HSD11B1 HSD17B10 HSD17B2 HSD17B3 HTR1A HTR1B HTR1D HTR1E HTR2A HTR2B HTR2C HTR3A HTR3B HTR3C HTR4 HTR5A HTR6 HTR7 HUWE1 HYDIN ICA1 IFI16 IGF1 IGF2 IL1R2 IL1RAPL1 IL1RAPL2 IL1RN IL2 IL4 IL5 IL6 IMMP2L ING3 INPP1 INS INSIG1 IPO8 IQSEC2 ITGA4 ITGB3 ITGB7 ITPR1 JARID2 JMJD1C KATNAL2 KCND2 KCNJ10 KCNJ2 KCNJ3 KCNK9 KCNMA1 KCNN3 KCNQ2 KCNQ3 KCNQ5 KCTD13 KDM5B KDM5C KDM6B KIAA0319L KIAA1586 KIF5C KIR2DL2 KIT KLC2 KMO KMT2C KMT2E KMT5B KPTN KRT8 L1CAM LAMA1 LAMB1 LAMB4 LAMC3 LASP1 LEP LEPR LHB LHCGR LIN7B LMX1B LRFN5 LRP2 LRP8 LRPPRC LRRC1 LRRC7 LRRN1 LRRN3 LSG1 LZTS2 MACROD2 MAGED1 MAOA MAOB MAP2 MAP2K1 MAP2K2 MAPK1 MAPK3 MAPK8IP2 MAPT MARK1 MAZ MBD3 MBD4 MBD6 MBP MC3R MC4R MCHR1 MCM7 MCPH1 MDGA2 MECP2 MED12 MED13L MEF2C MET MIB1 MKRN3 MSH2 MSN MSR1 MT1A MTHFR MTNR1A MTNR1B MTR MTRR MTX2 MUC1 MYH4 MYLIP MYO16 MYO1A MYO1D MYO9B NAA15 NCKAP1 NCKAP5L NCOA5 NDEL1 NDN NDUFA5 NEDD4 NELL1 NEUROG1 NEXMIF NF1 NFIA NFIL3 NGF NGFR NHLRC1 NIPA1 NIPA2 NIPBL NKX2-5 NLGN1 NLGN2 NLGN3 NLGN4X NLGN4Y NLRP3 NOS1 NOS1AP NOS2 NPAS2 NPTX2 NPY NPY1R NPY2R NPY5R NR2E1 NR3C2 NR4A2 NRAS NRCAM NRG1 NRP2 NRXN1 NRXN2 NRXN3 NSD1 NSF NSMCE3 NTF3 NTF4 NTNG1 NTRK2 NTRK3 NXPH1 OCA2 OGT OMG OPHN1 OPRD1 OPRK1 OPRL1 OPRM1 OTX1 OXT OXTR P2RX4 PAFAH1B1 PANX1 PATJ PAX5 PAX6 PCBD1 PCDH10 PCDH15 PCDH19 PCDH9 PCDHA13 PCDHAC1 PDE1C PDE4A PDE4B PDZD4 PECR PER1 PER2 PHF2 PHF8 PIK3CA PIK3CG PIK3R1 PIK3R2 PINX1 PITX1 PITX3 PLAUR PLCB1 PLN PLXNA4 PNOC POGZ POMC PON1 POT1 POU6F2 PPFIA1 PPIG PPP1R1B PPP4C PRICKLE1 PRICKLE2 PRKCB PRKD1 PRKN PRL PRLR PRODH PSMB5 PSMD10 PTCHD1 PTEN PTGER3 PTGIR PTGS2 PTK2 PTPN11 PTPN5 PTPRB PTPRC PTPRT PTPRZ1 PTS PXDN PYY QDPR RAB11FIP5 RAB19 RAB39B RAC1 RAF1 RAI1 RAPGEF4 RARA RARB RARG RASD1 RASGRP1 RASSF5 RB1CC1 RBFOX1 RBM8A REEP3 RELN RERE RETN RGS7 RHOXF1 RNPS1 ROBO1 ROBO2 ROBO3 ROBO4 RORA RPL10 RPS6KA2 RPS6KA3 RS1 RXRG RYR3 SAE1 SATB2 SCG5 SCN1A SCN2A SCN8A SCP2 SDC2 SEMA5A SERPINE1 SETBP1 SETD2 SETD5 SETDB1 SETDB2 SEZ6L2 SFT2D1 SGSM3 SH3KBP1 SHANK1 SHANK2 SHBG SHH SHMT1 SLC13A1 SLC16A7 SLC19A1 SLC1A1 SLC1A3 SLC24A2 SLC25A14 SLC25A27 SLC29A4 SLC30A4 SLC30A5 SLC35A3 SLC39A11 SLC6A1 SLC6A2 SLC6A3 SLC6A4 SLC6A8 SLC7A5 SLC9A6 SLC9A9 SLITRK5 SMG6 SMO SNAP25 SND1 SNRPN SNTG2 SOD1 SPAST SPR SRC SRD5A1 SRY ST7 ST8SIA2 STK38 STK39 STS STX1A STXBP1 STXBP5 SUCLG2 SULT2A1 SUMO1 SYAP1 SYN1 SYN3 SYNE1 SYNGAP1 TAC1 TAF1L TAOK2 TAS2R1 TBC1D7 TBL1X TBL1XR1 TBL1Y TBR1 TBX1 TBXT TCF20 TCF4 TCN2 TEAD1 TET1 TFPI TGFB1 TGM3 TH THBS1 THRA TLK2 TMEM231 TMLHE TNF TOMM20 TOP1 TOP3B TPH1 TPH2 TPO TRAF1 TRIM32 TRIM33 TRIO TRIP12 TRPC6 TRPM1 TRPV1 TSC1 TSC2 TSPAN12 TSPO TSPOAP1 TTN TUB TUBGCP5 TYR UBA6 UBE2A UBE2H UBE3A UBE3C UBL5 UPB1 UPF2 UPF3B USP18 USP9X USP9Y VASH1 VEGFA VGF VIL1 VIP VIPR1 VLDLR VMP1 VPS13B WDFY3 WFS1 WNK3 WNT1 WNT2 XPC XPO1 YEATS2 YTHDC2 YWHAB YWHAE YWHAZ ZBTB16 ZMYND11 ZNF18 ZNF8 ZNF804A

Column: 12864_2017_3667_MOESM7_ESM.xlsx-Bipolar_Spectrum_Disorder-node1
Caption: for each member of the ASD sibling group (edge summary included in Additional file **7**)  STRING edge summary for each member of the ASD sibling group. (XLSX 8411 kb)
Genes (818): AANAT AARD ABCA13 ABCB1 ABCB4 ABLIM1 ACAP2 ACE ACHE ACSM1 ACTN2 ADA ADAM10 ADCY2 ADCY3 ADCY8 ADCY9 ADCYAP1 ADCYAP1R1 ADGRA3 ADM ADORA2A ADORA2B ADORA3 ADRA1A ADRA1B ADRA1D ADRA2A ADRA2C ADRB1 ADRB2 AGT AGTR1 AKAP13 AKAP9 AKR1C4 AKR1D1 AKT1 AKTIP ALDH2 ALDH5A1 ALOX12 AMBRA1 ANGPT1 ANK2 ANK3 ANKK1 APOB APOD APOE APP AR ARHGAP35 ARHGEF7 ASCL1 ASMT ASTN1 ASTN2 ATF2 ATF4 ATF5 ATP10A ATP13A4 ATP1A1 ATP1A2 ATP1A3 ATP2A2 ATXN1 AUTS2 AVP AVPR1A AVPR1B AVPR2 B3GALT5 BABAM2 BCL11A BCL2 BCR BDKRB1 BDKRB2 BDNF BHLHE40 BHLHE41 BMAL1 BMAL2 BSN C9orf72 CA3 CACNA1A CACNA1B CACNA1C CACNA1E CACNA2D1 CACNA2D4 CACNB2 CACNG2 CACNG5 CALCA CALCB CAMK1 CAMK2A CAMK2B CAMKK2 CARTPT CASP3 CASP9 CAT CBLN2 CBS CCDC149 CCDC50 CCK CCKAR CCKBR CCL2 CCNC CCR6 CDC25B CDH12 CDH13 CDK14 CDKN2B CENPC CFB CFH CHAT CHL1 CHMP1B CHRFAM7A CHRM1 CHRM2 CHRM3 CHRM4 CHRM5 CHRNA1 CHRNA10 CHRNA2 CHRNA3 CHRNA4 CHRNA5 CHRNA6 CHRNA7 CHRNA9 CHRNB1 CHRNB2 CHRNB3 CHRNB4 CHRNE CHRNG CIT CLINT1 CLOCK CMTM8 CNP CNR1 CNR2 CNTF CNTFR CNTN1 CNTN2 CNTN3 CNTN5 CNTN6 CNTNAP1 CNTNAP2 CNTNAP5 COMT CORT CPLX1 CPLX2 CPN2 CR1 CREB1 CREB3 CREBBP CREM CRH CRHBP CRHR1 CRHR2 CRY2 CSF2RB CSMD1 CSNK1D CSNK1E CSNK2A1 CTLA4 CTNND2 CUX2 CYP2D6 CYP3A4 DAOA DBH DBI DBP DCLK1 DDC DDIT3 DGCR6 DGKH DGKI DGKZ DIO2 DIRAS2 DISC1 DLG1 DLG2 DLG3 DLGAP4 DMTF1 DNMT1 DPP10 DPP6 DPY19L3 DPYSL2 DRD1 DRD2 DRD3 DRD4 DRD5 DRG1 DRP2 DSCAM DTNA DTNBP1 DUSP6 DYNLT2B EGF EGFR EGR1 EGR2 EGR3 EGR4 ERBB3 ERBB4 EREG ERG ESR1 FABP3 FABP5 FABP7 FADS1 FADS2 FAT1 FAT4 FBN1 FBXL3 FEZ1 FGFR2 FKBP5 FMN1 FOXO3 FOXP2 FOXQ1 FTO FXN FYN FZD2 FZD3 FZD9 GABBR1 GABBR2 GABRA2 GABRA3 GABRA4 GABRA5 GABRA6 GABRB1 GABRB2 GABRB3 GABRD GABRE GABRG1 GABRG2 GABRG3 GABRP GABRQ GABRR1 GABRR2 GABRR3 GAD1 GAD2 GADL1 GAL GALR1 GALR2 GALR3 GCH1 GCLM GDNF GHRH GHRHR GLO1 GLRA1 GLRA2 GLRA3 GLRB GLS2 GMFB GNAL GNAS GNB1L GNB3 GNG2 GNL3 GNRH1 GNRH2 GNRHR GPC5 GPR78 GPR88 GPRIN2 GPX1 GPX3 GRIA1 GRIA2 GRIA3 GRIA4 GRID1 GRIK1 GRIK2 GRIK3 GRIK4 GRIK5 GRIN1 GRIN2A GRIN2B GRIN2C GRIN2D GRIN3A GRIN3B GRIP1 GRK3 GRM1 GRM2 GRM3 GRM4 GRM5 GRM6 GRM7 GRM8 GRP GSK3A GSK3B GSTM1 GSTT1 HCAR2 HCAR3 HCRTR1 HCRTR2 HES1 HLA-A HLA-B HLA-C HLA-DQB1 HLA-DRB1 HLA-E HLA-G HMGCS2 HNF4A HOMER1 HOMER2 HOXA1 HSD11B1 HSD11B2 HSD3B2 HSP90B1 HSPA1L HSPA4 HSPA5 HTR1A HTR1B HTR1D HTR1E HTR1F HTR2A HTR2B HTR2C HTR3A HTR3B HTR4 HTR5A HTR6 HTR7 IFNG IFT54 IGF1 IGFBP7 IL10 IL1B IL1RN IL2 IL23R IL2RB IL4 IL6 IMMP2L IMPA1 IMPA2 INPP1 INPP5B ITIH3 ITIH4 ITPR2 JAM3 KAT6B KCNH7 KCNIP4 KCNJ11 KCNJ3 KCNJ6 KCNN3 KCNQ2 KCNQ3 KCTD12 KLHDC1 KNG1 L1CAM LEP LEPR LHCGR LIF LMAN2L LMLN LMO4 LRRC15 LSAMP LTA LYN MAB21L1 MAGI1 MAGI2 MAOA MAOB MAP1A MAPK1 MAPK8IP2 MARK1 MB21D2 MBP MC5R MCHR1 MCHR2 MDK MECP2 MED12 MMP10 MMP3 MMP9 MPPE1 MT-CYB MT-ND2 MT-ND3 MT-ND4L MT-ND5 MT-ND6 MTHFD1 MTHFR MTNR1A MTNR1B MTR MTRR MUC1 MUC4 MYO18B MYO5B NAA25 NAPEPLD NAPG NBEA NCAM1 NCAM2 NCBP2 NCKAP5 NCOA2 NCOR2 NDE1 NDEL1 NDN NDST3 NDUFB6 NDUFS7 NDUFV2 NET1 NEUROD1 NEUROD2 NEUROD4 NEUROD6 NEUROG1 NFIA NFIL3 NGF NGFR NIPA1 NLGN1 NLGN2 NLGN4X NNMT NOD2 NOS1 NOS1AP NOS2 NOS3 NOTCH3 NOTCH4 NPAS2 NPAS3 NPPA NPPB NPPC NPR1 NPR2 NPR3 NPTX2 NPY NPY1R NPY2R NPY5R NQO1 NR1D1 NR1I2 NR2E1 NR2F2 NR3C1 NR3C2 NR4A1 NR4A2 NR4A3 NRCAM NRG1 NRG2 NRG3 NRGN NRP1 NRXN1 NRXN3 NSD1 NSF NSUN4 NTF3 NTF4 NTRK1 NTRK2 NTRK3 NTS NTSR1 NTSR2 NUMB NXN OCA2 OLIG3 OPA1 OPRD1 OPRK1 OPRL1 OPRM1 OS9 OTX2 OXT OXTR P2RX4 P2RX7 PAFAH1B1 PAH PAK5 PALB2 PARD6B PAWR PBRM1 PC PCNT PCYT1A PDE10A PDE4B PDE4D PDLIM5 PDXK PDYN PENK PER1 PER2 PER3 PI4K2B PI4KA PICK1 PIK3C2A PIK3C3 PIK3CG PIP4K2A PKIA PLA2G2D PLA2G4A PLAA PLCB1 PLCB4 PLCD1 PLCD4 PLCE1 PLCG1 PLCG2 PLD1 PLD2 PMCH PNMT POMC POU3F2 PPARD PPARGC1A PPP1R1B PPP1R2 PPP2R2C PPP3CC PREP PRKCA PRKCZ PRL PRLR PRNP PRODH PROKR2 PRR5 PRRT2 PSMD9 PSRC1 PTGER4 PTGFR PTGIR PTN PTPN22 PTPRD PTPRG PTPRN2 PTPRO PVALB PYY QDPR RAB2A RANGAP1 RAPGEF4 RARA RARB RARG RBFOX1 RELN RETN RFC4 RFX4 RGS4 RGS5 RNPEPL1 ROR1 RORA RORB RPTOR RTN4 RUBCN RXRA RXRB RXRG S100B S1PR1 SCG5 SCN7A SCN8A SDC2 SDCCAG8 SDK1 SEL1L3 SEMA3D SERPINA1 SERPINA6 SH3KBP1 SHANK2 SHANK3 SHBG SHMT1 SHMT2 SIRT1 SLC12A6 SLC15A1 SLC17A6 SLC17A7 SLC18A1 SLC18A2 SLC1A1 SLC1A2 SLC1A3 SLC1A6 SLC1A7 SLC22A6 SLC24A3 SLC25A12 SLC2A2 SLC2A3 SLC30A8 SLC38A1 SLC39A3 SLC39A8 SLC6A1 SLC6A12 SLC6A13 SLC6A2 SLC6A3 SLC6A4 SLC6A5 SLC6A9 SLITRK1 SLITRK2 SLTM SNAP23 SNAP25 SNAP29 SNAP91 SNCA SOD2 SORCS2 SORT1 SP8 SPTLC3 SRD5A1 SRR SST SSTR1 SSTR2 SSTR3 SSTR4 SSTR5 ST3GAL1 ST8SIA2 STAC STIM1 STK24 STX1A SYN1 SYN3 SYNE1 SYNGR1 SYNJ1 SYT1 TAAR6 TAC1 TAC3 TACR1 TACR2 TAF3 TAOK2 TAP2 TBX1 TBXT TCF4 TCF7L1 TCF7L2 TDO2 TEAD1 TENM4 TENT5A TFAP2B TFIP11 TFRC TGIF1 TGOLN2 TH TIMELESS TLR2 TLR4 TMCO1 TNF TNK2 TNNI3K TOM1 TP53 TPH1 TPH2 TRANK1 TRDN TRH TRHR TRIM9 TRPA1 TRPM2 TSC1 TSC2 TSNAX TSPAN8 TSPO TTN TUB TUBA1A TUBA8 UBE3A UBL5 UBXN7 UCN UGT1A4 UHMK1 USP46 VAMP2 VAMP7 VAPA VDR VEGFA VIP VIPR1 VIPR2 WDR53 WHRN WNT2 WNT2B WNT7A XBP1 YWHAE YWHAH ZDHHC1 ZDHHC19 ZDHHC8 ZFAND6 ZFAT ZNF804A

Column: 12864_2017_3667_MOESM7_ESM.xlsx-Bipolar_Spectrum_Disorder-node2
Caption: for each member of the ASD sibling group (edge summary included in Additional file **7**)  STRING edge summary for each member of the ASD sibling group. (XLSX 8411 kb)
Genes (798): AANAT AARD ABCB1 ABCB4 ABLIM1 ACAP2 ACE ACHE ACSM1 ACTN2 ADA ADAM10 ADCY2 ADCY3 ADCY8 ADCY9 ADCYAP1 ADCYAP1R1 ADGRA3 ADM ADORA2A ADORA2B ADORA3 ADRA1A ADRA1B ADRA1D ADRA2A ADRA2C ADRB1 ADRB2 AGT AGTR1 AKAP13 AKAP9 AKR1C4 AKR1D1 AKT1 ALDH2 ALDH5A1 ALOX12 AMBRA1 ANK2 ANK3 ANKK1 APOB APOD APOE APP AR ARHGAP35 ARHGEF5 ARHGEF7 ASCL1 ASIC2 ASTN1 ASTN2 ATF2 ATF4 ATP10A ATP13A4 ATP1A1 ATP1A2 ATP1A3 ATXN1 AUTS2 AVP AVPR1A AVPR1B AVPR2 B3GALT5 BABAM2 BCL11A BCL2 BCL9 BCR BDH1 BDKRB1 BDKRB2 BDNF BHLHE40 BHLHE41 BMAL1 BMAL2 BRD1 BSN BTBD16 CA3 CACNA1A CACNA1B CACNA1C CACNA1E CACNA2D1 CACNA2D4 CACNB2 CACNG2 CACNG5 CALCA CALCB CAMK1 CAMK2A CAMK2B CAMKK2 CAPN6 CARTPT CASP3 CASP9 CAT CBLN2 CBS CCDC149 CCK CCKAR CCKBR CCL2 CCNC CCR6 CDC25B CDH12 CDH7 CDK14 CDKN2B CENPC CFAP91 CHAT CHL1 CHRFAM7A CHRM1 CHRM2 CHRM3 CHRM4 CHRNA1 CHRNA10 CHRNA2 CHRNA3 CHRNA4 CHRNA5 CHRNA6 CHRNA9 CHRNB1 CHRNB2 CHRNB3 CHRNB4 CHRND CHRNE CHRNG CLDN16 CLOCK CNR1 CNR2 CNTF CNTFR CNTN1 CNTN2 CNTN3 CNTN5 CNTN6 CNTNAP1 CNTNAP2 COL21A1 COMT CPLX1 CPLX2 CPN2 CPVL CR1 CREB1 CREB3 CREBBP CREM CRH CRHBP CRHR1 CRHR2 CRIPT CRP CRY1 CRY2 CSF2RB CSNK1D CSNK1E CSNK2A1 CTLA4 CTNND2 CTSG CTSH CUX2 CYP2D6 CYP3A4 CYP3A43 CYTH4 DAO DAOA DBH DBP DCLK1 DCTN5 DDC DGCR6 DGKH DGKI DGKZ DIRAS2 DISC1 DLG1 DLG2 DLG3 DLGAP4 DMTF1 DNMT1 DOK5 DPP6 DPY19L3 DPYSL2 DRD1 DRD2 DRD3 DRD4 DRD5 DRP2 DST DTNBP1 DUSP6 EGF EGFR EGR1 EGR2 EGR3 EPHA5 ERBB3 ERBB4 EREG ESR1 FAAH FABP3 FABP5 FABP7 FADS1 FADS2 FBN1 FBXL3 FBXO45 FEZ1 FGFR2 FIGNL1 FKBP5 FOXO3 FOXP1 FOXP2 FOXQ1 FTO FYN FYTTD1 FZD2 FZD3 FZD9 GABBR1 GABBR2 GABRA1 GABRA2 GABRA3 GABRA4 GABRA5 GABRA6 GABRB1 GABRB2 GABRB3 GABRD GABRE GABRG1 GABRG2 GABRG3 GABRP GABRQ GABRR1 GABRR2 GAD1 GAD2 GADL1 GAL GALR1 GALR2 GALR3 GCH1 GCLC GCLM GCNT2 GDF2 GDNF GFAP GHRH GHRHR GLO1 GLRA1 GLRA2 GLRA3 GLRB GLS2 GMFB GNAL GNAS GNB1L GNB3 GNG2 GNL3 GNRH1 GNRH2 GNRHR GPC5 GPR50 GPX3 GRIA1 GRIA2 GRIA3 GRIA4 GRID1 GRIK1 GRIK2 GRIK3 GRIK5 GRIN1 GRIN2A GRIN2B GRIN2C GRIN2D GRIN3A GRIN3B GRIP1 GRK3 GRM1 GRM2 GRM3 GRM4 GRM5 GRM6 GRM7 GRM8 GRN GRP GSK3A GSK3B GSTM1 GSTT1 GSTZ1 HCAR2 HCN4 HCRTR1 HCRTR2 HES1 HLA-A HLA-B HLA-C HLA-DQA1 HLA-DQB1 HLA-DRB1 HLA-G HMGCS2 HMGXB4 HNF4A HOMER1 HOMER2 HSD11B1 HSD11B2 HSD3B2 HSP90B1 HSPA1L HSPA4 HSPA5 HTR1A HTR1B HTR1D HTR1E HTR1F HTR2A HTR2B HTR2C HTR3A HTR3B HTR4 HTR5A HTR6 HTR7 IFNG IFT54 IGF1 IGFBP7 IL10 IL1B IL1RN IL2 IL23R IL2RB IL4 IL6 IMMP2L IMPA1 IMPA2 INHBA INPP1 INPP5B ITGA9 ITIH4 ITPR2 JAM3 KAT6B KCNH7 KCNIP4 KCNJ11 KCNJ3 KCNJ6 KCNN3 KCNQ2 KCNQ3 KIF13A KLHDC1 KMO KNG1 L1CAM LEP LEPR LHCGR LIF LMLN LMO4 LRRC15 LRRC7 LSG1 MAB21L1 MAD1L1 MAGI1 MAGI2 MAOA MAOB MAP1A MAPK1 MAPK8IP2 MARK1 MBP MC5R MCHR1 MCHR2 MDK MECP2 MED12 MEGF10 MELTF MGAT4A MLC1 MMP10 MMP3 MMP9 MT-CYB MT-ND2 MT-ND3 MT-ND4L MT-ND5 MT-ND6 MTHFR MTNR1A MTNR1B MTR MTRR MUC1 MYO18B MYO5B NAA25 NALCN NAPEPLD NAPG NCALD NCAM1 NCAN NCBP2 NCOA2 NCOR2 NDE1 NDEL1 NDN NDST3 NDUFAB1 NDUFS7 NDUFV2 NEK4 NET1 NEUROD1 NEUROD2 NEUROD4 NEUROG1 NFIL3 NGF NGFR NIPA1 NLGN1 NLGN2 NLGN4X NNMT NOD2 NOS1 NOS1AP NOS2 NOS3 NOTCH3 NOTCH4 NPAS2 NPAS3 NPPA NPPB NPPC NPR1 NPR2 NPR3 NPTX1 NPTX2 NPY NPY1R NPY2R NPY5R NQO1 NR1D1 NR1I2 NR2E1 NR2F2 NR3C1 NR3C2 NR4A1 NR4A2 NR4A3 NRAP NRCAM NRG1 NRG2 NRG3 NRGN NRP1 NRXN1 NRXN2 NRXN3 NSD1 NSF NSMCE2 NSUN4 NTF3 NTF4 NTRK2 NTRK3 NTS NTSR1 NTSR2 NUMB NXN OCA2 OPA1 OPRD1 OPRK1 OPRL1 OPRM1 OS9 OSM OTX2 OXT OXTR P2RX4 PAFAH1B1 PAK5 PALB2 PARD6B PAWR PC PCLO PCNT PCYT1A PDE4B PDE4D PDLIM5 PDPR PDXK PDYN PENK PER1 PER2 PER3 PHOX2B PI4K2B PICK1 PIK3C2A PIK3C3 PIK3CG PIP4K2A PLA2G4A PLAA PLCB1 PLCB4 PLCD1 PLCD4 PLCE1 PLCG1 PLCG2 PLD1 PLD2 PMCH PNMT POLG POMC PON1 POU3F2 PPARD PPARGC1A PPP1R1B PPP2R2C PPP3CC PREB PREP PRKCA PRKCZ PRL PRLR PRNP PRODH PROKR2 PRR5 PRRT2 PSRC1 PTGER4 PTGFR PTGIR PTN PTPN22 PTPRD PTPRO PVALB PYY QDPR RAB2A RANGAP1 RAPGEF4 RARA RARB RARG RBFOX1 RELN RETN RFC4 RFX4 RGS4 RNPEPL1 ROR1 RORA RORB RPTOR RTN4 RTN4R RUBCN RXRA RXRB RXRG S100B S1PR1 SCG5 SCN8A SCT SDC2 SDCCAG8 SEL1L3 SEMA3D SERPINA1 SERPINA6 SEZ6L SH3KBP1 SHANK2 SHMT1 SHMT2 SIRT1 SLC15A1 SLC17A6 SLC17A7 SLC18A1 SLC18A2 SLC1A1 SLC1A2 SLC1A3 SLC1A4 SLC1A6 SLC1A7 SLC24A3 SLC2A2 SLC2A3 SLC30A4 SLC30A8 SLC38A1 SLC39A3 SLC39A8 SLC6A1 SLC6A11 SLC6A13 SLC6A2 SLC6A3 SLC6A4 SLC6A9 SLITRK1 SLITRK2 SLITRK6 SMG6 SNAP23 SNAP25 SNAP29 SNAP91 SNCA SOD2 SORT1 SP4 SP8 SPR SRD5A1 SRR SST SSTR1 SSTR2 SSTR3 SSTR4 SSTR5 ST3GAL1 ST7 ST8SIA2 STAC STIM1 STK24 STX1A SYN1 SYN3 SYNE1 SYNGR1 SYNJ1 SYT1 TAAR6 TAC1 TAC3 TACR1 TACR2 TAOK2 TAP2 TBX1 TBXT TCF4 TCF7L1 TEAD1 TENM4 TFAP2B TFRC TGIF1 TH TLR2 TLR4 TM4SF19 TNF TNK2 TNNI3K TP53 TPH1 TPH2 TRDN TRH TRHR TRIM9 TRPA1 TRPM2 TSC1 TSC2 TSNAX TSPAN8 TSPO TTN TUB TUBA1A TUBA8 UBE2H UBE3A UBXN7 UCN VAMP2 VAMP3 VAMP7 VAPA VEGFA VIP VIPR1 VIPR2 WFS1 WHRN WNT2 WNT2B WNT7A XBP1 YWHAE YWHAH ZDHHC1 ZDHHC19 ZDHHC8 ZFAND6 ZNF804A
